Gene lists read by software from the paper's tables and supplementary files (Rummagene). Names were converted to human gene symbols, whatever the organism studied; row order is not kept.

Genes (5): BLACAT1 CCNE1 CDKN1C EZH2 GAPDH
Column: fonc-10-539805.nxml--Gene
Caption: of EZH2, BLACAT1, CDKN1C, and CCNE were designed and then synthesized by Takara company (**Table 1**)  Primer sequences of qRT-PCREZH2BLACAT1CDKN1CCCNEGAPDH

Paper: PMC7538708
